Paper: PMC6350680
Source: Rummagene, which extracts columns of genes from supplementary tables. Genes are given as human symbols even where the study used another organism, and not in the table's order.

Column: koni-08-03-1535293.nxml--Unnamed_0
Caption: different cancer/testis antigens (CTA) and other TAA in tumor tissue compared to non-cancerous mucosa (**Table 2**)  Summary of TAA gene expression and TAA antibody detection in HNSCC. Differential gene expression of 23 TAAs compared to non-cancerous mucosa in a cohort of 72 HPV− and 32 HPV+ HNSCC is displayed and numbers of positive antibody responses (MFI > 200) against 23 TAAs in HPV−/+ HNSCC patients and healthy controls are summarizedProtein name/geneCA9 (G250/CAIX)CDKN2ACTAG1ACTAG1BGAGE13GKAP1MAGEA1MAGEA3MAGEA4MAGEB1MAGEB2MAGEC2MAGED2MAGEF1MAGEH1NXF2OIP5PRAMESSX1SSX2SSX4p53XAGE2
Genes (21): CDKN2A, CTAG1A, CTAG1B, GAGE13, GKAP1, MAGEA1, MAGEA3, MAGEA4, MAGEB1, MAGEB2, MAGEC2, MAGED2, MAGEF1, MAGEH1, NXF2, OIP5, PRAME, SSX1, SSX2, SSX4, XAGE2
